Source: Rummagene, which extracts columns of genes from supplementary tables. Genes are given as human symbols even where the study used another organism, and not in the table's order.

Genes (6): AGXT2, ITGAV, NOS3, NR4A3, PDZRN3, TNFAIP2
Column: main.pdf-1-Gene

Genes (32): ANKRD40, ARRDC5, AURKB, CD248, CNGB1, COL22A1, CTRL, DMC1, ECEL1, EGF, EPAS1, ERBB2, FLT4, FN1, GALNT16, GPR88, IFI35, KLHL24, KRT33B, LRP1, MAP4K5, NR4A3, OBSCN, PHLDB1, PLIN5, RFTN1, RTN1, SASS6, SELP, SRCAP, SYNRG, TLE2
Column: mmc1.docx-3-Gene_name
Caption: Multimedia component 1

Paper: PMC10293314
